Paper: PMC8738961
Gene lists read by software from the paper's tables and supplementary files (Rummagene). Names were converted to human gene symbols, whatever the organism studied; row order is not kept.

Column: mmc4.xlsx-Sheet1-Table_S4_List_of_identified_DAGs
Genes (129): SKP1 UBQLN1 EP300 PIK3R1 MAPK6 NR3C1 SMAD9 MAPK14 MAPK8 KRT31 SP3 TRIM27 CDK2 PSMA3 SMAD1 MTUS2 ADAMTSL4 KRTAP10-3 ABL1 ATF7IP ERBB2 CTNNB1 VAC14 JUN PLCG1 PLK1 VHL EPB41 ESR1 KRT40 CSNK2A1 MDFI UBQLN4 NCK1 SUMO1 SRC ACTA1 PRNP HDAC1 EWSR1 CDC42 MEOX2 PNMA1 SFN NTAQ1 APPBP2 SIAH1 SLX4 RAC1 UBC TLE1 YWHAB SDCBP CREB3 PRKACA BMPR2 GSK3B HSPA8 KRTAP10-7 SP1 MAP3K1 CALM1 SMURF2 UBE2I AGTRAP TFCP2 FOS GMCL1 ARRB2 TRAF1 MME SMAD3 TGFBR2 SMAD2 AR KRTAP10-8 GOLGA2 PACSIN1 RBPMS APC LNX1 RELA PRKCA RB1 KRTAP10-9 TGFBR1 EGFR PPP1CA MCC WNK1 CCNDBP1 MDM2 GRB2 YWHAH GOPC KEAP1 MAPK3 TK1 ALB IKBKG MYC ITGB1 MLH1 YWHAZ LZTS2 REL FYN SUMO2 CEP70 TRAF6 TRAF2 ATXN1 PTPN6 PAK1 YWHAG RPS6KA1 SMAD4 CDK1 ARF6 SGTA ARRB1 MAPK1 IKBKE HLA-B CREBBP LYN ACTB FAM9B TP53
